Paper: PMC9174226
Gene lists read by software from the paper's tables and supplementary files (Rummagene). Names were converted to human gene symbols, whatever the organism studied; row order is not kept.

Column: 41416_2022_1742_MOESM2_ESM.docx-1-HIGHER_in_PM
Caption: (P < 0.01), and 138 genes with higher expression in primary tumours (Supplementary Table **S2**)  Supplemental Tables 1-3
Genes (317): ABCA6, ABCA8, ABCA9, ABL2, ABLIM3, ACADL, ACSM5, ADAM17, ADAMTS15, ADAP2, ADCY1, ADD2, ADGRG2, ADH1B, ADIPOQ, ADRA1B, AGTR1, AKAP10, AMOTL2, ANKFY1, ANKRD29, ANKRD45, ANKRD6, ANXA1, ARAP1, ARL4D, ASIP, ASPA, ASPNAT, ASTN1, ATP8B3, BCHE, BICD2, BNC1, C6, C7, CADM3, CCDC127, CCDC39, CCDC80, CCIN, CCN1, CCN2, CD300LG, CD36, CD83, CDH23, CDON, CFD, CHFR, CHMP1B, CIDEA, CIDEC, CLDN11, CLSTN2, CNKSR2, CNTFR, COL25A1, COPZ2, CORO2B, CPA1, CPA4, CRABP2, CRHBP, CSN1S1, CSRNP1, CSRNP2, CTDP1, CTNS, CYP1B1, CYTH3, DAB2, DCBLD2, DENND2C, DERL2, DIPK1B, DIRAS1, DOCK4, DUSP1, DVL3, EBF2, ECM2, EGR1, EGR2, EGR3, EGR4, EMP1, EPGN, ERG, EXTL1, FABP4, FAM180B, FAT2, FBXL2, FCN2, FMO1, FMO2, FOS, FOSB, FOXC2, FOXO1, FRS2, GABARAP, GADD45B, GALNT13, GALNT16, GATA5, GHR, GPC1, GPIHBP1, GPR183, GPSM1, GPX3, GREB1L, GRIN2A, GSN, GUCY1A2, HAS1, HCAR1, HECTD2, HEPACAM, HGSNAT, HP, HPCAL4, HPGDS, HSPB6, ID3, ID4, IER2, IFT20, IGF1, IL10, ITSN1, JDP2, JUNB, KATNAL1, KCNA1, KCNAB1, KCNJ5, KCNT2, KCTD21, KDM6B, KIF3C, KLB, KLF10, KLF11, KLF14, KLF2, KLF6, KLHL4, KRABD1, KRT5, LARP6, LATS2, LBP, LEP, LIPE, LPL, LRCH3, LRP1, LRRC4, LRRN1, LY86, MAG, MAP1B, MAP2K4, MARCHF2, MAST4, MDFI, MED12L, MEDAG, MEF2A, MEGF8, MEOX2, MFAP5, MMP19, MPRIP, MRAP, MS4A4E, MT-ND5, MTMR14, MYADM, MYO5A, MYOZ1, NAP1L5, NAT14, NATD1, NAV1, NAV3, NDEL1, NDST1, NFATC1, NGF, NGFR, NINL, NPR1, NPTXR, NR4A1, NR4A2, NR4A3, NT5C1A, NTNG1, NTRK2, OLFML2B, OPA3, OPRL1, OSR1, PAFAH1B1, PAK3, PALMD, PCDHA12, PCDHGA12, PCDHGB7, PCOLCE2, PDE1B, PDK4, PDLIM3, PHLDB2, PHTF2, PI16, PIEZO2, PIM1, PKNOX2, PLAAT5, PLAC9, PLCXD3, PLIN1, PLIN4, PPP1R1A, PRG4, PRMT2, PRRT4, PRSS35, PTGIS, PWWP3B, PXDC1, RAP2B, RASGEF1B, RASSF2, RBP7, RGCC, RGS4, RHOB, ROR1, RYR1, SCN4A, SFRP1, SGCG, SGK1, SIX2, SLC25A18, SLC46A1, SLC66A2, SLC7A10, SLIT2, SLITRK2, SLITRK4, SLITRK5, SNX21, SNX32, SPAG7, SRPX, STAT5A, SYNE3, SYNPO, TCEAL5, TCEAL9, TCF23, TDRD9, TGFB3, THRSP, TIAM1, TIPARP, TMEM132C, TMEM151A, TMEM43, TMEM86A, TNFAIP1, TNNT3, TOM1L2, TPRG1, TRAF3, TRARG1, TRPM3, TSC22D2, TSKS, TUBA1A, TUBB2A, TUBB6, UCHL1, ULK2, VASH1, VIM, VIT, VLDLR, VSTM2L, WDR37, WDR41, WT1, ZBTB22, ZDBF2, ZFHX2, ZFP82, ZFPM2, ZNF17, ZNF18, ZNF229, ZNF287, ZNF329, ZNF331, ZNF354C, ZNF423, ZNF516, ZNF549, ZNF676, ZNF684, ZNF829

Column: 41416_2022_1742_MOESM2_ESM.docx-1-HIGHER_in_primary_tumor
Caption: (P < 0.01), and 138 genes with higher expression in primary tumours (Supplementary Table **S2**)  Supplemental Tables 1-3
Genes (94): A1CF, AFMID, AKR1C4, ALKAL1, AZGP1, C4BPA, CASP5, CCR3, CCT3, CDC25B, CDCA7, CHEK2, CISD1, COA6, COL28A1, COL7A1, COPZ1, COX15, CSKMT, CXCL5, DAP3, DECR2, DUOX2, DUOXA2, EPHX2, FABP2, FCAMR, FH, FOXF1, FUBP1, GATA1, GFI1B, GRIA4, H1-0, HDHD3, HOXA11, HSD17B7, IFT172, IL17A, IL17F, IL24, IMMP2L, IMPDH2, IQCH, JPH1, KCNJ11, KRTAP5-5, LARS2, LAS1L, LCN12, LNX1, MEP1A, MMP3, MRAP2, MS4A8, NAT10, NOLC1, NQO1, NUDT7, OARD1, OR2A7, PA2G4, PAICS, PATZ1, PINX1, PLA2G4D, PLEKHG7, PMEL, POLA1, PPAT, PQBP1, RBMX, RMND1, RNF183, RORC, RSL1D1, RSPH1, RSPH14, SAMD5, SERPINA1, SLC25A47, SNRPD3, SORD, SPINK4, ST13, TECR, TERT, TIMM8A, TRPA1, UBE3D, UCN2, UPF3B, WNT5A, ZNF511

Column: 41416_2022_1742_MOESM2_ESM.docx-2-TF
Caption: (P < 0.01), and 138 genes with higher expression in primary tumours (Supplementary Table **S2**)  Supplemental Tables 1-3
Genes (6): CEBPA, GLIS1, PDX1, SF1, ZBTB3, ZEB1
